Paper: PMC9919379
Gene lists read by software from the paper's tables and supplementary files (Rummagene). Names were converted to human gene symbols, whatever the organism studied; row order is not kept.

Column: plants-12-00652.nxml--C-Ter_Tripeptide
Genes (6): SGPL1 SRI SRL SRF PHLDA2 SRM
